Paper: PMC10081979
Source: Rummagene, which extracts columns of genes from supplementary tables. Genes are given as human symbols even where the study used another organism, and not in the table's order.

Column: 12031_2023_Article_2107.nxml--Node_name
Caption: ovarian cancer. We analyzed the differential genes by PPI, and screened out the top **1**  The top 10 hub genesSMARCA4SUV39H1EHMT2CHD4SETD1ASMARCA5BRCA1ATMKAT7HDAC3
Genes (10): ATM, BRCA1, CHD4, EHMT2, HDAC3, KAT7, SETD1A, SMARCA4, SMARCA5, SUV39H1
